Paper: PMC10295731
Source: Rummagene, which extracts columns of genes from supplementary tables. Genes are given as human symbols even where the study used another organism, and not in the table's order.

Column: biomedicines-11-01537.pdf-1-CCR4
Genes (7): ACKR4 CCR8 CD109 IL31RA PLAUR XCR1 FPR1

Column: biomedicines-11-01537.pdf-2-CCR2
Genes (6): CCR3 XCR1 C5 CCR8 CCR4 TFF2
